Paper: PMC1184062
Source: Rummagene, which extracts columns of genes from supplementary tables. Genes are given as human symbols even where the study used another organism, and not in the table's order.

Column: 1471-2407-5-66.nxml--Name
Caption: different levels in all adenomas compared to normal (p < 0.05) (Table 1, 2, **3**)  Genes differentially expressed within different adenomas compared to corresponding normal mucosaGAS1IGFBP2MAPRE3ZFYVE20FLJ11848KIAA1750KIAA1941
Genes (31): LTBP2, APOB, SGPP2, LRP8, COX4I1, PRKCE, ZNF496, SATB2, CTDSP1, OSBPL2, IPO9, VEGFB, ADIPOR2, GATA3, ZMYM2, CLU, HBB, GAS1, GFAP, MGP, IGFBP2, TXK, NKIRAS2, UGGT2, RUFY2, SLC35F2, SHMT2, AFP, XIAP, VDR, ITGAE
